Source: Rummagene, which extracts columns of genes from supplementary tables. Genes are given as human symbols even where the study used another organism, and not in the table's order.

Genes (787): SLC41A2, SPEG, ITGA1, RAP2B, MAFF, NRG1, PCDHB9, FUCA2, HHEX, KLF8, PITPNM2, CDC42EP1, ITGB8, S100A9, RTP4, CD14, TSPAN6, COTL1, RPS6KB1, STAC2, JAG1, B3GALT5, IFFO2, SKIL, VGLL3, CTTN, TCF7, KRT86, BST2, EDIL3, MYO3B, PHF21B, RAB30, APPBP2, PDLIM5, SAMD9, NPY1R, EPPK1, CCDC170, PTRH2, BTRC, SCUBE2, YES1, IFI44, CDKN1A, EIF2B4, KLF6, SYNM, ZIC2, DSC2, IFIT1, SCGB2A1, CLDN11, PGGHG, CLGN, PRKACB, KLK10, PLS3, MMP14, FGF10, CRYBB2, CDK6, EXPH5, TMPRSS4, LAGE3, ACOT9, CSKMT, KCNQ3, GSPT2, EGR1, BAMBI, SH3BP5, TPRG1, TRMT11, AKR1B15, AQP3, MSN, ERAL1, EOGT, CSTA, MS4A8, NRIP3, ANXA3, ATP13A5, TTLL4, TENM2, SLC7A1, SAMD9L, SAMD4A, PKIB, DKK3, H4C8, TMEM132A, CDC14A, ATP11C, EMP1, NHSL1, BPTF, PFKP, KSR1, RSAD2, CLEC3A, PALMD, FXYD5, SUPT6H, SUPT4H1, UBE2E3, REPS2, BAIAP2L1, DDX42, MYC, CARTPT, PAH, ABCA10, DST, TMEM123, GAD1, LRATD1, MFGE8, SLC5A6, CECR2, SLC43A2, NKX3-1, ALDOC, DCTN6, AXL, SDF2, SMURF2, FLNA, TINAGL1, WWTR1, GLYATL2, PRKCH, PDK4, CD24, DKK1, APLP2, SH3PXD2A, MRPS30, NPY2R, ENC1, ABCA9, WEE1, IFIT3, SMR3B, THBS1, S100A7A, MYEOV, TUBB6, MYO1B, VMP1, PTHLH, EFNA5, GALNT5, MUC5B, KRT81, CLTC, HDDC2, OASL, HEG1, SLC34A2, KIF1A, WIPI2, IFI35, PDIA4, CADM1, MCAM, UBA7, KRT80, OLFM3, INSR, E2F1, CAMK2D, TMC6, CALD1, SMO, SYT14, TM4SF18, GRB14, KYNU, IGFBP4, SLPI, PDZK1IP1, MET, NTN4, PMAIP1, SHANK3, ADIRF, RGS5, IFT20, CRYAB, IRS1, ZNF608, SCRT1, SERPINE1, ARRDC3, ENO2, SP6, USP32, LHFPL2, HMGCS2, LDHB, NECTIN4, PPP1R14C, PHF12, ATP8A2, MACC1, ABRACL, CPLX1, BRINP2, CEBPB, CMPK2, AEN, CUEDC1, PADI2, ADAM15, ATF7IP2, BOC, KAZALD1, EFS, MBTPS1, SIX3, RTBDN, STEAP4, FAM135B, H2AC6, DUSP2, GABRP, KCNJ3, UBALD2, SPON2, CITED2, CRY1, FAM234B, POLDIP2, LIMD2, GPC3, CCDC106, LONRF2, IL34, KRT23, SH3BGRL, GLRA3, GULP1, BAHCC1, COL6A1, TLCD3B, PCDHB2, MYLK, CLDN8, WIPI1, TRIM29, TBC1D9, TNFAIP2, PFDN4, NUCB2, GSN, AKNA, TANC2, SCGB1D1, PTK7, MAP4K4, ATP2A3, KLHDC7A, MTHFD2L, KLHL13, ALDH1A3, SF3B5, CCL28, ARHGEF26, UGT2B10, PPP4R4, RNF152, PPP1R1B, LMNA, PDK2, IL20, KLK5, PIGS, BMPR1B, MICAL2, KRT17, SRD5A3, ISLR, SOX9, PTGS2, ASAH1, RSKR, FLOT2, SS18L1, FAT1, TNIK, FOXC1, SRSF1, GAMT, CTSZ, PCDHB16, IER5L, PPP1R3C, LTBP1, DHRS2, DOCK4, PTPN14, PLEKHG1, RBMS1, FYB2, RAB29, ZDHHC22, GBP2, DCAF10, CHN1, RPL36, SPDEF, PHGR1, CACNA1D, KCNC2, LYZ, KCNK17, TMEM145, OPRPN, KIF3C, CAV2, MDFI, OSR2, MPHOSPH6, GUCY1B1, HERC5, H3C10, KRT14, TRAF4, SCGB2A2, LAMA5, ERCC1, TUBA1A, TAFA5, RHOD, XAF1, PDLIM1, LBP, GRIA2, SPHK1, RASD1, GOLGA8B, ZBTB18, GLIS3, UGT2B11, HSPA1A, EPHA8, INAVA, SFT2D2, THBS2, BARX2, AKR1C2, SEZ6L, SAA2, BLTP2, DUSP10, TAP1, DCDC1, MESP1, SLC25A37, FAM20C, GADD45A, SERPINA5, CST5, SLC51A, YBX3, PERP, OAS1, INSYN2A, ZNF385B, TKT, KCNE4, TRPV6, ERICH3, APP, BHLHE41, SOX11, NOTCH3, PTPN2, LIF, F11R, ECHDC1, PLPP2, RGL3, LTBP2, SCRN1, MSRB1, C2CD4A, CEP126, MARVELD1, RASSF10, GABRQ, CCDC138, SMARCA1, JUND, SCD, EPAS1, CD9, PITPNC1, CFD, VSTM2A, CNN1, MMD, SGK1, TMEM51, UNC13A, CP, PVALB, MUC7, STX7, PFN1, APLP1, EIF4EBP1, PTPRN2, RAD18, FAXC, S100A7, ST14, POTEI, CCND1, KRT7, CIART, BEX1, FAM222B, GUCY1A1, SERPINI1, TLK2, TCF7L2, VSNL1, SPTSSB, POLG2, GCNT1, PMEPA1, MIA, MARCKS, DOC2A, RPL39, CYREN, SMIM29, RAB22A, ITGA6, NTM, B2M, MPV17L, KIAA1755, SLC7A8, THRSP, SNAP25, SERPINA6, IFIT2, TSHZ2, TNS4, MVK, FOSB, FRK, KLK6, PHB1, RGS22, PPL, SERPINB5, IFI44L, NOSTRIN, PDGFB, SYT13, CCN2, TIMP3, F3, JUNB, PGBD5, SPAG5, TNS1, KHDRBS3, ASCL1, C3, RUNDC3A, EZH2, L1CAM, LAD1, OSBPL2, TSKU, ABHD11, ADAMTS15, C4orf33, PELI1, CXCL8, NDP, NUFIP2, DEFB1, RNF217, PSMB8, BORCS8, MAPK8IP2, AKT3, JUN, CCDC9B, PPP1R12B, PIR, IL4R, ARSG, TLE2, LINGO1, HERC6, ID4, ADGRB2, PDLIM3, TMC5, MMADHC, PEG3, NOTCH4, FDCSP, CYP2A13, DPYSL3, EDN1, FGB, ABCA6, KLF7, COL17A1, ROBO1, TM4SF1, TAGLN, TAGLN2, RARRES1, VIM, FZD7, FOXC2, LBH, MAP3K5, TFPI, DDX60L, EGFL7, TNFRSF18, EFEMP1, MPZL2, SRARP, CTSV, PCDH19, DUSP1, DSG3, PNRC1, PHLDA3, RASAL2, BMP7, CACNG4, NAT1, SCARA3, MICAL3, SIX1, GABRE, CBX2, INHBB, ADM, RFX2, ARL4C, CAPN2, STX16, FADD, SCGB1D2, RIMKLA, ADCY5, ZC3H12C, RTN1, ERRFI1, RAB32, CSRNP1, IFI27, SLC30A8, RND3, DEGS1, VTCN1, DHX40, AHR, SYT7, SCPEP1, PLAG1, DEPP1, CDH7, NOL11, ITGB4, HS3ST1, SDC1, TMSB4X, NEURL1, TCF7L1, IFNGR1, TPH1, PPM1D, AUTS2, MT1H, NPY5R, NECTIN1, STAT1, ECM1, ADAM17, RAB6B, LRP2, NCMAP, MXRA8, CAVIN1, IGF2BP2, PCDH7, SLC43A3, UNC13D, RNF145, ZFP36L2, ASPH, ITGA2, TENT5C, KLK7, MEX3A, RIPK4, CYP2A6, POU2F2, SIAH2, PES1, LY6D, PCSK1, PCM1, GSTP1, ATF3, EGR2, NRP1, PRNP, CGA, ADAMTS1, CREB5, ATP11A, PDGFA, ATG5, YPEL2, KRT6B, FOSL2, BBOX1, SERPINA1, PPM1K, IFIH1, PICALM, ALDOA, HACD4, NCAM2, CCND2, PTP4A2, CCDC47, NR4A2, GREB1, HSD11B2, SECTM1, S100B, PRAME, AAK1, AKAP1, KLF4, TACC1, COX6C, LAMB3, CST2, SMARCD2, SERPING1, PGM2L1, LGALS3BP, TNFRSF11B, H2BC5, DIO2, FTSJ3, TGFBR1, CLIC6, ROBO2, LPAR6, GNA13, DSC3, PIGR, SVIL, MAPT, CEBPD, MID1, RDH16, FOS, SAA1, NR2F2, HEBP2, SIRPA, CARNMT1, ELF3, RCAN1, FGF1, FAT2, TMEM68, ENPP1, AMIGO2, SYP, CXCL1, SYNPO2L, CEP95, EGFR, S100A8, CLMP, SPRY1, KRT5, ASS1, DGKH, SCD5, S100A10, PTPRQ, TMBIM1, ZFP36, TCEA3, BSN, MCL1, PIM1, MEGF6, RFX3, FABP3, CCNO, SDR16C5, PSMA7, DCDC2, CCN1, IFI6, DDX60, NEK6, MT1G, CDC42EP5, TNC, TMEM200B, NCOA7, HEY2, KLHDC9, S100A2, TST, LCN2, PTPRK, SHC2, TRIB1, HEBP1, BBOF1, NCCRP1, TMSB10, INPP4B, ACTG2, RBBP7, ANXA1, DUSP6, ZNF761, AVIL, PAK6, LRRC4B, LTO1, IL13RA1, MX1, OAS2, CA10, KITLG, PDPR, CLDN4, AQP1, OPN3, NOTCH1, TNFAIP1, PHLDA1, PPFIA4, AKAP5, TPD52L1, SEMA3G, RPS4X, SCGB1D4, SYT1, CDH3, DDX5, CUL1, HSH2D, LAMC2, CACNA2D2, NHS, CX3CL1, MALRD1, CLDN1, SYCE1, CD82, DNAJC12, PCED1B, PLAAT4, OAS3, UCP2, MYL9, AKR1C1, STXBP4, MMP7
Column: 13058_2021_1451_MOESM3_ESM.xlsx-DEgenes_DCIS_neg_vs_DCIS_noamp-DEgenes_DCIS_neg_vs_DCIS_noamp
Caption: cancer patients. We compared the gene expression profiles of DCIS_noamp to DCIS_neg and observed **6**  Additional file 3: Supplementary Table 6. Differentially expressed genes in comparison between DCIS_neg and DCIS_noamp. Gene set enrichment analysis (GSEA) and ToppFun analysis results on the upregulated genes in DCIS_noamp

Genes (555): SDF2, NOL11, CLDN11, CAV2, EFS, CHN1, JUNB, NHSL1, BARX2, KLF6, CAPN2, PERP, CLDN1, TCF7L1, SIRPA, TTLL4, SDC1, BBOX1, STX7, TRIM29, COL6A1, PMEPA1, FGB, LAMA5, KIAA1755, CX3CL1, AMIGO2, ZBTB18, HEBP2, RCAN1, TNFAIP2, AKR1C1, KLK10, GNA13, SH3PXD2A, KLHL13, KLF8, RAB6B, MEGF6, RPL36, THBS1, SP6, TMC5, MAP4K4, HS3ST1, MMADHC, UBE2E3, KHDRBS3, S100A7A, FXYD5, SAA1, ZIC2, YES1, NOTCH3, NECTIN4, ADAMTS1, EGR1, ZFP36L2, FGF1, TPD52L1, SRSF1, BAHCC1, CLTC, DCDC2, PADI2, PPP1R1B, NCMAP, S100B, CRYAB, ADAM17, CTSZ, NRP1, DEGS1, POLG2, DKK1, NCCRP1, AKR1B15, ATP11C, ARL4C, LCN2, PCDHB16, DKK3, ZFP36, SLPI, TST, PLPP2, MPHOSPH6, ATP13A5, RFX2, PGGHG, S100A9, PFKP, ST14, S100A2, CXCL1, SLC5A6, SLC34A2, LTBP1, ITGA2, PDZK1IP1, CRYBG1, CREB5, PPP1R12B, SMR3B, S100A10, PLEKHG1, LMNA, MUC7, ACOT9, RAP2B, MMP7, PSMA7, FOXC2, PDLIM3, CBX2, BOC, GCNT1, ADCY5, DGKH, PES1, CARNMT1, HEY2, MACC1, MYEOV, ARRDC3, FDCSP, PGM2L1, ENPP1, TRPV6, RND3, SAMD4A, RASD1, TAGLN, KRT7, PNRC1, JUN, KRT14, ABCA10, PRAME, PTK7, MYLK, FOS, EGR2, KIF3C, AEN, DPYSL3, TNFAIP1, TFPI, PPP1R14C, TKT, PICALM, PHB1, WWTR1, DDX42, ENC1, CRY1, MCL1, KLK7, YBX3, ERCC1, RPS4X, TNS4, EIF2B4, TLE2, TUBB6, FZD7, CLDN4, STAC2, PPL, COTL1, LRATD1, MCAM, MAFF, EDN1, CDH3, MYO1B, JAG1, MXRA8, VIM, C2CD4A, CITED2, YPEL2, FOXC1, DSG3, HDDC2, CLMP, DEFB1, LRRC4B, TGFBR1, CP, VTCN1, GABRQ, UNC13D, SPON2, SVIL, CCN1, PLS3, TMBIM1, SMURF2, F3, ITGA6, ELF3, TINAGL1, DUSP10, SF3B5, BLTP2, SS18L1, PTRH2, CEBPB, TNC, SLC43A3, KRT17, CYP2A13, NTM, STEAP4, IFFO2, PCED1B, RAB32, ABCA6, BAIAP2L1, LYZ, PLAG1, TRMT11, RIPK4, LBH, ID4, SYNM, CLIC6, SPHK1, HEG1, FAXC, IGF2BP2, EZH2, MESP1, VGLL3, GBP2, PTPRK, MARVELD1, CNN1, TMPRSS4, ATP11A, CCDC9B, ABCA9, CD24, FLNA, GSPT2, MPV17L, SLC41A2, ATP8A2, RAB29, MSRB1, NRG1, LIMD2, GSTP1, RNF152, FTSJ3, AKNA, MBTPS1, CDC42EP1, OPN3, PDLIM5, ASPH, TNFRSF18, MPZL2, AAK1, TMSB4X, LAMB3, LTBP2, SOX9, KRT5, KRT81, LINGO1, PDGFA, MTHFD2L, KSR1, S100A8, STX16, PIGS, CALD1, MYL9, KLF4, UBALD2, LAD1, TSHZ2, EMP1, PRNP, TCF7L2, PRKCH, PDPR, SMARCD2, S100A7, SERPING1, CACNG4, MUC5B, EGFL7, TM4SF18, DUSP1, SCARA3, SCD5, NECTIN1, CYP2A6, OSBPL2, L1CAM, IL4R, AVIL, MSN, SPEG, ITGB4, KLK6, SUPT6H, BHLHE41, TM4SF1, EFEMP1, DUSP6, SERPINE1, CTSV, DSC2, TANC2, EPAS1, PALMD, ARSG, EGFR, OPRPN, LDHB, KIF1A, CADM1, FLOT2, CSRNP1, PTPN2, COL17A1, ITGB8, INAVA, ANXA3, PFN1, IER5L, FUT1, ERAL1, LPAR6, FAT1, USP32, CDC42EP5, AKAP1, RNF217, TRIB1, CXCL8, POLDIP2, PELI1, PCDHB9, KLK5, SLC51A, CFD, FOSL2, TRAF4, IFNGR1, PHLDA3, TSPAN6, GABRE, TMSB10, CUL1, FRK, CD14, PCDH7, LHFPL2, RNF145, TLK2, RPS6KB1, SPRY1, LY6D, ITGA1, GADD45A, MYC, FABP3, UCP2, NOTCH1, SLC25A37, RFX3, BAMBI, CDKN1A, NEK6, C3, SLC43A2, TCF7, PGBD5, RAB22A, SLC7A1, RASAL2, MDFI, FUCA2, DUSP2, SPAG5, NTN4, LAMC2, KCNK17, ACTG2, DSC3, CSKMT, SCPEP1, PDIA4, ATG5, NUFIP2, SKIL, RPL39, ABHD11, EOGT, SPTSSB, GABRP, POU2F2, AKR1C2, KRT6B, KRT80, TSKU, ATF3, PDLIM1, APP, CEP95, MEX3A, CD82, RBMS1, DIO2, AHR, PPM1D, CA10, CYREN, IFT20, IL13RA1, ALDH1A3, EDIL3, PCDHB2, TMC6, AXL, ROBO1, AKT3, ADAM15, ERRFI1, SIX3, AQP1, GUCY1B1, MFGE8, INHBB, DST, PIR, TENM2, PITPNC1, PPFIA4, SUPT4H1, SMARCA1, TUBA1A, MAP3K5, PHF12, MMP14, WIPI2, FAM20C, VMP1, SYT14, CCDC138, BORCS8, ASS1, VSNL1, CUEDC1, SRD5A3, GLIS3, KRT23, TNFRSF11B, TAGLN2, SGK1, BMP7, SFT2D2, GULP1, CLDN8, INSR, KYNU, SHC2, PFDN4, GOLGA8B, KLF7, FAM135B, ADM, IL34, JUND, WEE1, CECR2, FAM222B, EXPH5, CEBPD, WIPI1, EIF4EBP1, FOSB, TACC1, SMO, GUCY1A1, ECHDC1, ZNF608, CCL28, RGL3, PIM1, CDK6, ATF7IP2, GLYATL2, RARRES1, NOTCH4, PTPN14, PDK4, AUTS2, CCDC47, PDGFB, SDR16C5, MICAL3, CAVIN1, EPPK1, NCOA7, DDX5, MID1, SOX11, IRS1, KRT86, DHX40, NHS, TMEM132A, CAMK2D, TNS1, TIMP3, RAD18, CCND2, PITPNM2, THBS2, EFNA5, SH3BP5, GSN, TMEM123, BPTF, PTGS2, TMEM51, ANXA1, LIF, ABRACL, FAT2, SAA2, CCN2, ZC3H12C, PIGR, DEPP1, F11R, DOCK4, MARCKS, INPP4B, APLP2, TMEM68, SCRN1, MMD, MIA, ISLR, MET, APPBP2, SERPINB5, LBP
Column: 13058_2021_1451_MOESM3_ESM.xlsx-GSEA_analysis-Unnamed_1

Genes (787): COPB1, HSPA1A, TNFSF10, KIF21A, IFI44, B3GALT5, FAM114A1, CEACAM5, PSMD1, BMERB1, DGAT2, KLHDC7B, PLEKHO1, E2F1, SMS, HOXC4, ZNF875, NEDD4L, TSPAN13, HIP1R, H4C8, JCHAIN, RBMX, FADS2, RDH10, ASCC3, SRCIN1, KRT19, RNF213, CXCL10, KLK5, PCTP, TPX2, BCAR1, TINCR, LUM, CDCA5, NRAS, NXPH4, GOLGA5, GINS2, SVOPL, TXNRD1, NT5C3A, AP3M2, PIGP, RPL23, PSMD3, HOXB3, EZH2, GNAZ, CPNE3, SOCS2, TIMELESS, LRRN2, SSH3, SLIRP, SCUBE3, TFF2, AURKA, PHACTR2, C1orf54, TFF1, MRPL45, CRYM, ZNRF3, ZFP36, IGSF1, CPNE1, KCNMA1, PLSCR1, LITAF, JUP, TYMS, CWC25, IFIT1, ENTPD5, ECHDC2, BMP4, RASD1, G3BP2, C2CD4B, ECE1, CISD3, HOXB4, BTNL9, MSL1, GPC4, BARD1, NCCRP1, HELLS, ZFP36L1, SLC30A7, SOCS7, TGM2, SLC17A9, GTPBP2, ALDH1A3, RABAC1, PGAP3, BHLHE40, RNASEH2C, RAD54B, RCN1, CYB561, HOXC10, PIGX, NCAM1, GABARAPL1, TMEM165, SLC16A3, OAS3, PRR11, FAM20C, SURF4, CMSS1, TP53INP2, ZDHHC2, CERCAM, GALNT18, GPI, WIPF2, IER5L, AFF4, GLRX, NDUFB5, ANLN, KRT10, VNN2, IMPA1, UNC5A, KIF15, PAK1IP1, ZNF516, CHAF1B, SLC2A10, TTC19, ORMDL3, SP140L, DENR, VSIG10, NFIB, PCGF2, YBX3, NR3C1, SPG21, MXI1, KRT17, AGPAT2, MT1A, RAB21, GNE, OGA, IDI1, SEC11C, S100P, RARA, MAGI1, SLC12A1, MARVELD1, MED1, HOXC11, MCM10, CLTC, CCT8, CDC6, CCNDBP1, CCNE2, NTHL1, GTF3C6, CABLES1, SEC13, RNF208, APOL3, TLE5, OAS1, PLCB4, PIP4K2B, ALG6, DHRS2, MFSD6, VIRMA, ELMO2, TRIM59, NQO2, SLC10A3, KMO, SERPINA5, SELENBP1, PRRX2, TMEM91, POLA1, ZNF135, RRM1, CASC3, KDELR3, PSMD2, DNAJB11, MUC5B, TIMM17B, TCP1, ADAMTS5, UBAP2L, LIMD2, ZBTB33, RFC3, MYB, HSP90B1, OPRPN, ARPC1B, MUC5AC, HES6, RACGAP1, FANCI, FZD6, AVIL, DDX17, GRK2, SPTSSA, ATP2A3, SCD5, MCMBP, EGR1, RIMS1, SOX18, ZNRF1, NDUFB3, IFI27, TNIK, NDUFS6, COL5A2, CTSL, ATP6V1F, LENG8, CHMP1A, FAM111B, KCTD15, TMEM70, OASL, SC5D, PWWP3B, DSEL, TSPYL5, ATP6V0A4, PTOV1, PTMA, MX2, PATJ, NMI, MTR, PPP1R1B, CIBAR1, BATF2, THRA, LDLRAD4, TUBA1B, MTSS2, CDK1, RECQL4, TAPBP, NCAPG, GBP1, CCDC170, GMDS, C2CD4A, ARID1A, STS, SAMD1, PSMB8, HOXB2, LNX2, STARD3, TMC6, COX17, FAM178B, PLPPR3, HSPB1, CBX4, MRPS14, NUDT1, KREMEN2, SFRP1, UBE2F, COA6, TRIM37, GP2, SACK1D, ERGIC3, JUNB, RAMP1, KNOP1, NPM3, PPFIA1, STARD4, UPF3B, RALY, UGGT1, RASSF7, SCGB1D2, PSMA2, PTGES, PDSS1, CDK6, COXFA4, APOBEC3C, SSR1, TFRC, HMGN1, PODXL, GSDMB, HMGB3, SFPQ, TFG, H2BC5, NOP53, HSPH1, SOX11, RAD9A, ALDOC, TSC2, TMPRSS3, PATL1, IQSEC2, GOLM1, SLC43A1, PYCARD, CSNK1G3, ATP5PF, TM4SF18, PGCKA1, SYNGAP1, SCARB2, MAPK11, SHPRH, RPN1, TUBB2A, PDIA3, PARP14, NME1, GGH, LUC7L3, ERGIC2, RUSC1, ZNF580, SLC35C1, DPP3, PPP1R1C, GRIK3, EIF1, ISG20, TAT, C1QTNF1, SLC30A9, SNX7, TOP2A, GPAA1, MFAP3L, OAS2, MIB1, SRPK3, CUEDC1, SEC14L2, GID4, NHS, STK3, C17orf67, MZT1, HMMR, UQCR10, OSR1, BARX2, B3GNT3, OSBPL11, ARPC5, G3BP1, TRIB3, LSM14B, HOXC12, SOX10, CD109, PGPEP1, RHOV, ERBIN, ATP2A2, DNA2, CLEC3A, TFAP2A, LPCAT1, SEC61A2, GTF2H3, B2M, RNF34, POFUT4, GRIA4, KDELR2, FCGRT, RAPGEFL1, ZNF462, TAP1, DEPDC1, IL4I1, ACSS1, IFIT2, NEIL3, STAC2, RAB5A, PYDC1, RCC2, APOL6, CEACAM6, PRPF19, PPP1R9B, NENF, ATP5F1C, MISP, ARHGAP11A, SENP5, ZNF134, SNRNP70, ADIRF, TRIM46, DCPH1, TOR1AIP2, ZSCAN18, ZBTB16, EGR2, TRIM21, FOSL2, FLYWCH2, COCH, SMIM19, HMGB2, CRISP3, HERC6, HDLBP, ARPC2, IGF2R, DBI, CRELD2, ANKH, VASH2, TPSAB1, GNB4, MAD2L1, CCND2, NSDHL, DSP, FADD, PSPH, SLC7A2, THRB, SMR3B, NADK, PELI2, ENPP3, CACNB3, LIMK1, CSTA, DDX60, ZBTB44, PRC1, CD44, USP6NL, NDUFA6, PHLDA2, HPCAL1, SARAF, NDUFAB1, ISLR, SKA2, RHOF, DDX60L, GAS2L3, NET1, APLP2, EIF2S2, S100A14, PABPC3, SELENOT, SIX1, SLC35A2, PDIA4, TH, RAD51C, YIPF3, NELFCD, PSMB3, MED24, MYCN, DNAJA2, H3C10, ESPL1, NUF2, GNB1, FA2H, PDK4, CEP95, LASP1, DUSP1, KNTC1, CCND1, STAT1, BST2, ZBTB4, CAPS, PTTG2, RIPK2, FABP3, PRIM2, NKTR, CENPL, LRRC26, ZNF710, PDHA1, COQ5, KIF23, LRRC10B, COX5B, NCMAP, MAB21L4, RMI2, CD63, SEPHS2, SLC9A2, RERE, SNU13, CEP55, SCGB2A2, RNFT2, PLK1, ENY2, SIGLEC15, MIEN1, EEF2, CHRD, GTSE1, HOXC6, IPO9, PLCH1, RSRP1, SAR1B, ESRP1, PELI1, AQP3, APMAP, IFIT3, LRRC37A3, HPRT1, MMAB, UBE2T, SMARCE1, ZBTB39, FEN1, TAF13, ATP5MJ, CP, TTC34, ACLY, DOT1L, TMEM97, CTTN, MGST3, MYBL2, TMEM65, ECM1, NUDT9, UBE2Q1, PHLDB1, CENPW, TROAP, HOXD8, MRPS21, CXCL11, PNRC1, SERINC1, LFNG, TBCD, SYT1, CD302, BCL2, MAP4, KCNK1, CCDC167, PPP1CA, INPP4B, GCN1, DUSP28, RPN2, COX4I1, FBXL20, FBXL17, MGAT2, CALR, ANKRD12, SMIM13, CPT1A, WARS1, CEACAM1, RHOD, DCP2, SRSF5, CORO1B, LASP1NB, DECR2, TIMM10, FGG, CDK2AP2, PCLAF, ST3GAL1, RPS14, CKAP2L, LCN2, NUTF2, NOXO1, CYP4F22, MAGED1, GRB7, NTRK2, KLHDC9, SYTL2, HMGCS1, TXNIP, STARD3NL, CFL1, NPW, PARP9, ERBB2, APOL1, SATB1, GLRB, WDR44, IFI6, EIF2AK2, CREB3L1, TBK1, PCDHB13, VANGL1, HNRNPH2, SDCBP, KDM2B, MTSS1, RPS4X, IRF3, RPL13A, GSKIP, H2AZ1, EPHB6, LRRC59, CCDC59, GUK1, UBE2L6, BRCA2, PIF1, RGL3, CPEB2, GDI2, RAB2A, EXO1, TSHZ2, IFIH1, ORC1, OIP5, HOXB7, METAP2, CHMP2A, MB, VKORC1, MX1, ADAR, UBE2C, SAMD9, IL20RA, PTN, TRIP13, SNRPB, POMP, KIF4A, SPDL1, FZD3, TM4SF1, TNNT1, LCLAT1, MAN2A1, SLC35H1, PARP10, GOLGA8A, AGR2, SAA1, ZNF608, MIA2, C4orf33, CTHRC1, PADI3, SEC61G, FOXO6, ZMPSTE24, EPM2AIP1, ARHGAP27, USP38, LMNTD2, ZNF638, ATP5F1B, TEDC2, SLC25A1, HJURP, SYNM, HSF4, KDM2A, SLC7A8, LGALS3BP, CENPA, DCAF13, GPC3, RPL39, AK5, MLLT6, RPL34, PANX1, XRCC3, PKNOX2, VGF, IQGAP3, CFD, AGR3, CTNNB1, BACE2, CKAP4, CCL20, GALNT7, ATG101, SH2D2A, TMBIM6, FAU, S100A11, CDKN3, ZNF282, DBP, PDXDC1, RRM2, PREB, PYCR1, LPP, BLOC1S1, RBFA, CASP8, DRC10, ISG15, TUBA1C, PBX3, GRB14, BRIP1, MT1H, FOS, TMEM263, CEP57, ID4, KAZALD1, LY6E, SPAG1, GINS4, PITX1, ZNF385A, CHEK1, NEMP1, MIA, CDK12, RAB9A, H2AC11, MME, PPA1, ECT2, PLOD2, PRPF38B, CECR2, BPIFB2, ARHGEF10L, SP110, PRR29, SRI, HOXC8, PNMT, LGALS9C, SLC2A6, IFI44L, VANGL2, FN1, SLC7A5
Column: 13058_2021_1451_MOESM2_ESM.xlsx-DEgenes_DCIS_noamp_vs_DCIS_amp-Unnamed_2
Caption: cycle and mitotic process, and others such as oxidative phosphorylation were enriched among the 68**3**  Additional file 2: Supplementary Table 3. Differentially expressed genes in comparison between DCIS_noamp and DCIS_amp. Gene set enrichment analysis (GSEA) and ToppFun analysis results on the upregulated genes in DCIS_amp

Genes (607): HOXD8, PREB, HOXC11, HOXC6, EIF2AK2, POFUT4, RAB9A, TRIM59, CASP8, HJURP, S100A14, NUTF2, NME1, SNX7, FLYWCH2, APMAP, BACE2, CEACAM1, ESPL1, ZNF710, PKNOX2, TNIK, SLC2A10, NPW, RPN2, PGAP3, PDSS1, GOLGA5, NOXO1, TP53INP2, TUBA1B, PLCB4, MRPL45, SLC35A2, DPP3, TIMM10, GNB4, ZMPSTE24, RIPK2, COL5A2, KDM2A, MED1, SPAG1, H2AC11, ADAR, COX17, GRK2, RFC3, TUBA1C, PPP1R9B, STS, SLC35C1, ERGIC2, RRM1, C2CD4A, MIEN1, PATL1, KRT10, MTSS2, PANX1, GTSE1, NPM3, LRRN2, BCAR1, HMGN1, CHEK1, CUEDC1, NDUFS6, RAMP1, UBE2L6, HMGB3, RCC2, PIP4K2B, UBE2T, CISD3, NTHL1, TRIM37, TBK1, STK3, GTPBP2, GAS2L3, UQCR10, FADD, SLC12A1, DBI, LASP1, PARP10, NENF, PRR29, NCAPG, H4C8, FEN1, GNE, IFI27, SPG21, CLTC, YIPF3, SENP5, SEC11C, HSPH1, CHRD, RAD51C, STARD4, LPCAT1, LNX2, DNA2, GRB14, IFIH1, OAS3, CXCL11, TMEM165, SLC17A9, ALG6, RNASEH2C, ARPC5, COCH, TEDC2, OSBPL11, CDCA5, CHAF1B, ANLN, ARHGAP11A, LGALS9C, HES6, AQP3, ASCC3, CCL20, GCN1, SEC13, GP2, HOXB7, TSPYL5, GNB1, KRT19, GMDS, CACNB3, XRCC3, FZD6, MRPS21, RHOV, TMEM97, CEACAM5, TROAP, GALNT18, MX1, OAS2, UGGT1, CRYM, TUBB2A, ATP5MJ, CLEC3A, IDI1, OIP5, BPIFB2, SEM1, RAB2A, RAPGEFL1, PSMD2, DHRS2, PLCH1, TMBIM6, H2BC5, CYB561, PSMD1, SIX1, VSIG10, TIMELESS, RHOF, ECM1, MFAP3L, CDK2AP2, CERCAM, GALNT7, KLHDC7B, COPB1, RHOD, RNF208, UBE2F, RECQL4, PPA1, H2AZ1, RNF34, EIF2S2, KDM2B, DDX60, ZBTB33, LCLAT1, LRRC26, CCND1, SRCIN1, FA2H, NDUFAB1, GGH, DDX60L, GPAA1, DCAF13, ATG101, TYMS, FAM178B, HOXB3, IFIT3, PSMA2, DCPH1, ALDOC, MZT1, GTF2H3, NUDT9, SSH3, SLC7A8, CD63, RPN1, NT5C3A, KIF21A, TAF13, SKA2, IFIT1, FUT1, OASL, COX4I1, RAB5A, SNRPB, KIF15, ATP2A2, BLOC1S1, PARP14, COA6, NDUFA6, MGST3, ISG20, HDLBP, MMAB, LCN2, SLC2A6, VKORC1, MGAT2, DRC10, MLLT6, S100P, COX5B, HOXC8, TSPAN13, HSP90B1, APOL3, PHLDA2, PIGP, SELENOT, MYBL2, MUC5B, PWWP3B, PSMD3, CENPW, MED24, RARA, COQ5, SMS, IGF2R, CKAP2L, PRC1, CCNE2, KLHDC9, CSTA, GNAZ, PCGF2, C2CD4B, BST2, PSMB3, GLRX, CBX4, PITX1, SOX11, CHMP2A, ATP6V0A4, RAB21, UBAP2L, SCGB1D2, TFF2, DECR2, WIPF2, SRPK3, SCGB2A2, TBCD, ERGIC3, IQGAP3, MT1H, NXPH4, ORMDL3, NEIL3, TNFSF10, FBXL20, JUP, PTMA, RMI2, MAD2L1, ELMO2, IFIT2, POLA1, B3GNT3, S100A11, MSL1, APOL6, IFI6, GOLM1, IFI44, MRPS14, SLC30A7, BRIP1, EZH2, SYNGAP1, ADIRF, RUSC1, CCDC167, SP110, HELLS, PSMB8, MT1A, H3C10, PLEKHO1, ZBTB39, SURF4, DSP, CENPL, KCNK1, HPCAL1, SACK1D, PRIM2, ATP5F1B, CXCL10, FGG, PHACTR2, TOR1AIP2, UBE2Q1, PPP1R1C, SLC25A1, PDIA4, SLC43A1, CPT1A, HMGCS1, SYT1, PARP9, CREB3L1, SCUBE3, CTSL, HOXC12, CORO1B, MYCN, AGR3, ZNRF1, SLC7A5, KDELR2, PPP1R1B, FAM114A1, KAZALD1, TCP1, DEPDC1, TMEM65, ZNF282, LITAF, PNMT, ERBB2, HOXB4, IER5L, PABPC3, CPNE1, HOXB2, DGAT2, CTHRC1, B3GALT5, TINCR, CKAP4, TFG, VNN2, GSDMB, LASP1NB, CDK12, SPTSSA, CASC3, ACLY, SOX18, ISG15, PLK1, TMC6, ECT2, LRRC10B, LY6E, CCDC59, VIRMA, ARPC2, HIP1R, MAGED1, PPFIA1, AGR2, PIF1, CPNE3, PTTG2, E2F1, HPRT1, EIF1, PYCARD, GINS4, USP6NL, PTGES, RACGAP1, VASH2, RAD9A, MFSD6, ZNF385A, TAPBP, SEC61G, KDELR3, NCCRP1, NADK, LRRC37A3, NET1, TRIM21, PRRX2, CDC6, SLC35H1, FANCI, HSPA1A, TXNRD1, CDK1, AURKA, SAR1B, BMP4, TNNT1, KIF23, PDHA1, STARD3, TIMM17B, MX2, SLC9A2, SAMD9, LFNG, POMP, DNAJB11, GUK1, GRB7, SERPINA5, IL4I1, NUF2, TRIB3, IMPA1, CDKN3, GINS2, PAK1IP1, CAPS, MAB21L4, PRR11, ARHGAP27, NRAS, THRA, MUC5AC, USP38, TRIM46, SCARB2, CIBAR1, ATP2A3, C1QTNF1, STAT1, SEC61A2, PCTP, SLC30A9, DOT1L, PGCKA1, NUDT1, MCMBP, NDUFB3, KNTC1, PCLAF, DNAJA2, MB, LIMK1, GBP1, HERC6, RNFT2, SVOPL, ENPP3, VANGL2, CRISP3, LGALS3BP, VGF, TMEM70, NMI, ARPC1B, SEPHS2, RIMS1, HOXC4, UNC5A, FOXO6, CTTN, DUSP28, H2BC4, TAP1, ENY2, BRCA2, PYDC1, G3BP2, ESRP1, HOXC10, KIF4A, HMGB2, TMPRSS3, SOCS7, C4orf33, CD109, VANGL1, MCM10, RCN1, TOP2A, ATP5PF, METAP2, RPL23, FAM111B, MIA2, LRRC59, SDCBP, TRIP13, B2M, ATP6V1F, NEMP1, GSKIP, C17orf67, PLSCR1, IQSEC2, RALY, CALR, TMEM263, COXFA4, NSDHL, SNU13, AGPAT2, PRPF19, EXO1, PADI3, SMIM13, ORC1, NDUFB5, CCT8, ATP5F1C, RDH10, TSC2, CHMP1A, CENPA, ZNRF3, WARS1, PLOD2, SLC10A3, PIGX, PSPH, STARD3NL, PDIA3, PDXDC1, CRELD2, TFRC, RABAC1, NQO2, MTSS1, TH, AP3M2, MISP, SP140L, DENR, GPI, PYCR1, HSPB1, IFI44L, SLIRP, TFF1, PCDHB13, PPP1CA, SELENBP1, UBE2C, RRM2, CEACAM6, SH2D2A, GDI2, LIMD2, CCDC170, KNOP1, SMARCE1, SPDL1, CP, BARD1, FN1, APOL1, ACSS1, CEP55, KMO, IPO9, SLC16A3, FADS2, SSR1, GPC3, TGM2, KREMEN2, RAD54B, GPC4, ST3GAL1, BATF2, KCTD15, GTF3C6, TPX2, SMIM19, HMMR, CWC25, CFL1, CMSS1
Column: 13058_2021_1451_MOESM2_ESM.xlsx-GSEA_analysis-Unnamed_1

Paper: PMC8281634
